Paper: PMC11926169
Gene lists read by software from the paper's tables and supplementary files (Rummagene). Names were converted to human gene symbols, whatever the organism studied; row order is not kept.

Column: 41698_2025_829_MOESM2_ESM.xlsx-Sheet1-gene
Genes (6): SETDB2, EHMT1, EHMT2, SETDB1, SUV39H1, SUV39H2

Column: 41698_2025_829_MOESM5_ESM.xlsx-Sheet1-Gene_name
Genes (14): IFNB1, CDC27, CDK16, CGAS, CUL3, SUV39H2, SUV39H1, CXCL10, SLC7A11, CXCL9, SMC1A, GFAP, IFNA1, SETDB1
